Source: Rummagene, which extracts columns of genes from supplementary tables. Genes are given as human symbols even where the study used another organism, and not in the table's order.

Genes (11): SLC2A4, LDHA, PKM, PFKFB3, TREM2, TFAM, HK2, MT-CO2, GAPDH, SLC2A1, SDHA
Column: 41419_2024_6579_MOESM1_ESM.docx-0-Gene

Paper: PMC10920707
